Source: Rummagene, which extracts columns of genes from supplementary tables. Genes are given as human symbols even where the study used another organism, and not in the table's order.

Genes (368): SPTBN2, B2M, MYH9, AKAP9, SPTLC1, PHKA2, ITIH3, HSPA9, RBM3, BCLAF1, SNRPB2, RNF213, RPL31, ZC3H4, VCP, G6PD, MFAP1, EBNA1BP2, VDAC2, GANAB, SPTAN1, IL36A, SEC61A1, RPS27, PGAM1, CKAP4, STT3A, LTBP3, ANKRD12, PPL, MMS19, LAMB2, NFKBIA, YBX2, CEP135, APP, ZNF394, HSP90AA1, PAF1, CCDC14, DNTTIP2, NDRG2, BRAT1, LEO1, RRBP1, EMILIN1, TERF1, MRPL12, COPS2, RILPL2, AP3B1, GOLGA2, HAX1, EAF1, DST, RNASET2, HECW1, DCUN1D4, CLIP1, HSPA6, UBA1, PCMT1, MLPH, NIBAN2, MTOR, BIRC2, HSPD1, HACD3, TP53BP2, ANKRD50, BTN1A1, ZNF135, COPG2, HBA1, TXNDC9, FLNA, FASN, TELO2, STAT3, ANXA1, IFNGR2, DHX9, TRIM29, DYNC1H1, PPA1, CTTN, KIF13A, HNRNPR, SLIRP, KAT5, PHGDH, PHF8, YWHAZ, COQ7, GOPC, S100A9, CD2BP2, PPP5C, HSP90AB1, CSE1L, PDIA3, RAB10, EP300, EMD, HEATR1, IL36RN, TP53, PSMD2, BMAL1, ERC1, CAD, CALR, IFNAR2, RPL19, MRPL20, SLC25A1, JAG1, CTNND1, CTNNB1, LMO7, RRP15, CGNL1, EIF2S1, HNRNPH3, RAB11A, SNRPE, SNRPA, CCT3, HNRNPU, HNRNPH1, RPL13, CEP250, PRPF38A, CIP2A, SLC1A5, HBB, SCRIB, MAGED2, DDX5, DHCR7, CTR9, WWP1, TAF15, MATR3, EARS2, RASSF7, SNRPC, QPCT, UBR4, ERLIN2, RNASE7, YBX3, ZNF185, FAF2, ARHGEF2, ESR1, USP9X, EFTUD2, CBX5, RNF125, GOT1, XPO7, SERPINB1, PRPF19, MDFI, RCC2, BRCA1, PRPF8, CCNL2, KCMF1, GRN, MED4, TCP1, ARCN1, RNPS1, RPL5, XPA, XPOT, CHD3, NAP1L1, APOB, HIP1R, TTC1, YWHAE, CLTC, ATP6V1B2, PRPF6, DYNC2H1, SF3B2, HSPA4, GBF1, FGA, PSMC1, ATP1A1, CALML3, DES, CDC73, GCN1, THRAP3, DNAJA1, NCAPG2, COQ8A, SRP9, CAT, ARHGAP25, UBR5, TRIM62, HNRNPA2B1, NOC4L, GRB2, FAM184A, SUPT16H, CYTIP, CCDC6, PIAS1, PCNT, CDH11, DDX3X, GTPBP4, TMOD3, TOM1L1, SURF4, CCDC88C, ARID2, HNRNPM, IQGAP1, KYAT3, NF1, TUBAL3, TRIM2, SLC25A22, KNTC1, BLMH, SYNE1, SSB, DENND1C, CORO1A, ILF3, PPIA, DDX21, SLC25A5, SND1, SMARCB1, CUL7, EIF4G2, SLC25A13, HSD17B4, EEF1B2, PGD, PPRC1, PC, ATP2A2, RPL6, ATN1, HOOK1, DVL2, KPNB1, OS9, EID1, ZNF410, ALYREF, COBLL1, SIAH2, NKAPL, ENO1, NOC2L, VCL, GLUL, ANP32B, TERF2, DERL2, ALDH3A2, MRTO4, BICD1, STAT2, NAPA, TYK2, TIMM50, ZRANB2, GSN, NPM3, NUMA1, YWHAQ, NCLN, PHC2, SNRNP200, PDE4DIP, LRRFIP1, SNRNP70, PCBP1, SLC16A1, MAPRE2, CIBAR2, PRKDC, BAG3, TJP1, SRSF2, NIPSNAP1, SDCCAG8, ZCCHC17, IWS1, ZBTB17, RPSA, IFNGR1, DDX23, CD3E, GOLGB1, NRBP1, HTATSF1, RPS7, HSPA5, DNM2, ACLY, TRIM21, VPS37A, EGLN1, CBR1, COPB1, LAP3, CD3G, STAT1, FMR1, CLIC1, SFN, VPS11, CCAR2, HNRNPK, SNRPD2, CAMTA2, CALCOCO2, MCM7, HNRNPA1, CCT8, HNRNPA0, PSME3IP1, TRIP11, IMPDH2, EIF3D, TMEFF2, RPN1, TUFM, YWHAH, SNRNP40, PLA2G4D, SNRPD1, HNRNPA3, RRP12, SF3A2, XPO1, RPL14, ARPC5L, LIN28B, MTF1, CDK2, SF3B1, YWHAG, APOH, EAF2, YWHAB, HSD17B12, RPL7, VIM, HNRNPF, LRRC45, PIAS3, KPNA1, RPL12, PPP1R3E
Column: Table_1.xls-Supplementary_table1-Unnamed_1
Caption: the number of interacting proteins identified by each of the above-stated methods of discovery. **Supplementary Table 1**  Click here for additional data file

Genes (359): PPP5C, SNRPC, ALDH3A2, SYNE1, IL36RN, RASSF7, ATP6V1B2, ZBTB17, TXNDC9, HNRNPA1, ANXA1, TMOD3, GBF1, SPTBN2, MTF1, RCC2, PCMT1, VDAC2, ACLY, NOC2L, HNRNPK, EIF2S1, DDX3X, HBB, SNRNP200, GCN1, MMS19, THRAP3, PPL, DDX21, NCAPG2, TRIP11, WWP1, PGD, HNRNPM, PHKA2, TUFM, KCMF1, PHC2, CTR9, CEP135, LIN28B, PIAS1, CCT3, YBX3, DVL2, SUPT16H, RAB10, JAG1, MRTO4, GOT1, CGNL1, RPL7, PAF1, RRP15, DYNC1H1, EARS2, DHX9, TP53BP2, RNASET2, TELO2, HNRNPF, PDIA3, CDK2, IWS1, PRPF38A, CALCOCO2, RNPS1, NOC4L, FLNA, ARPC5L, RPN1, RPL19, RLIM, XPO7, HSP90AA1, ANKRD50, CD3E, CD3G, SNRPD1, PPP1R3E, MAPRE2, CSE1L, HIP1R, IFNAR2, CCDC6, LEO1, SLIRP, COPS2, SLC1A5, TUBAL3, PPA1, CLIP1, EFTUD2, RPL13, VPS11, ZCCHC17, RPL5, RPSA, KIF13A, RPL14, UBA1, APOH, CLTC, EEF1B2, SPTAN1, FAM184A, SNRNP40, RNASE7, PIAS3, TCP1, TYK2, ESR1, TRIM29, HNRNPU, RRP12, SNRPA, BIRC2, CIBAR2, DYNC2H1, IMPDH2, EIF4G2, CAMTA2, HAX1, YWHAH, CCDC88C, HNRNPH1, DES, DDX5, CD2BP2, RPL12, LRRC45, ATP2A2, PLA2G4D, SRSF11, SFN, KPNA1, FGA, PHF8, CTTN, BAG3, XPO1, RPS27, TERF1, KPNB1, CALR, MED4, STT3A, MCM7, COPG2, RBM3, SDCCAG8, MYH9, PC, PPIA, G6PD, PSMD2, ZNF394, MAGED2, AKAP9, PRPF6, SLC25A13, STAT3, NAP1L1, CBR1, RAB11A, USP9X, SNRPB2, YWHAB, ARID2, TYMP, HECW1, CALML3, SSB, DCUN1D4, PSMC1, GOLGA2, CDH11, GRB2, VIM, IL36A, BLMH, BICD1, HSPA5, COQ7, EAF2, TTC1, SF3B1, LAP3, LMO7, DENND1C, XPA, CKAP4, DERL2, IQGAP1, BMAL1, ERLIN2, NKAPL, KAT5, AP3B1, PRPF19, CUL7, NUMA1, MTOR, PCNT, NCLN, SND1, HSD17B12, HEATR1, YWHAQ, APOB, RNF213, CBX5, PRKDC, TAF15, DHCR7, CDC73, LAMB2, GOLGB1, LRRFIP1, EMD, YWHAG, SMARCB1, BCLAF1, DST, ZC3H4, EAF1, HSPA4, SERPINB1, KNTC1, SPTLC1, MRPL12, RNF125, ITIH3, ZNF185, CHD3, SURF4, SNRNP70, APP, PCBP1, NDRG2, HNRNPA2B1, HNRNPH3, SF3A2, HNRNPR, RPL31, UBR5, SLC16A1, BRCA1, VPS37A, YWHAE, TRIM21, QPCT, ILF3, VCP, DNM2, PGAM1, ZRANB2, HTATSF1, HSP90AB1, TERF2, CCDC14, GLUL, EBNA1BP2, ATP1A1, DDX23, RPS7, CCNL2, KYAT3, MFAP1, CORO1A, HOOK1, GOPC, SRSF2, ZNF410, ARCN1, TP53, NPM3, PHGDH, ERC1, UBR4, YBX2, STAT2, SF3B2, XPOT, SRP9, GANAB, SNRPE, TRIM2, ATN1, DNAJA1, BRAT1, SIAH2, LTBP3, FASN, YWHAZ, MLPH, TMEFF2, CTNND1, ANP32B, HSPA9, COPB1, EMILIN1, TRIM62, EGLN1, HACD3, CYTIP, RRBP1, GRN, PRPF8, CCT8, HNRNPA0, EID1, HNRNPA3, CTNNB1, RILPL2, VCL, FMR1, SNRPD2, CEP250, PSME3IP1, ZNF135, B2M, CAD, HBA1, RPL6, DNTTIP2, NIBAN2, ARHGAP25, NF1, MDFI, COBLL1, HSD17B4, NIPSNAP1, HSPD1, TOM1L1, ARHGEF2, CAT, ANKRD12, GSN, STAT1, OS9, EP300, GTPBP4, NAPA, EIF3D, ENO1, S100A9, NRBP1, SLC25A5, BTN1A1, NFKBIA, PDE4DIP, MRPL20, PPRC1, ALYREF, IFNGR1, HSPA6, SLC25A22
Column: Table_1.xls-Supplementary_table1-Unnamed_2
Caption: the number of interacting proteins identified by each of the above-stated methods of discovery. **Supplementary Table 1**  Click here for additional data file

Paper: PMC8015806
